Paper: PMC3160408
Source: Rummagene, which extracts columns of genes from supplementary tables. Genes are given as human symbols even where the study used another organism, and not in the table's order.

Column: 1471-2148-11-225-S7.DOC-0-PROTEIN
Caption: for laforin (right column). For a detailed list of protein entries, see additional file **7**  Additional file 7Accession numbers for the sequences used for the generation of Figures 2, 3 and 4  Click here for file
Genes (5): NHLRC1 TRIM32 TRIM2 TRIM71 TRIM56
